Paper: PMC11177414
Source: Rummagene, which extracts columns of genes from supplementary tables. Genes are given as human symbols even where the study used another organism, and not in the table's order.

Column: 12872_2024_Article_3955.nxml-Table_2-Targeted_genes
Genes (14): AGTR1 ALOX5AP BCHE CCL5 CYP2C19 FGB HMGB2 IL10 IL18 IL6 LGALS3BP PIK3R2 SERPINE1 VEGFA
